Paper: PMC9098799
Source: Rummagene, which extracts columns of genes from supplementary tables. Genes are given as human symbols even where the study used another organism, and not in the table's order.

Column: DataSheet_1.docx-0-ID
Caption: demonstrated the prognostic value of 32 m6A regulators in patients with cervical cancer ( **Supplementary Table 1**)  Click here for additional data file
Genes (31): ABCF1, ALKBH5, CBLL1, EIF3A, EIF4G2, ELAVL1, FMR1, FTO, FXR1, FXR2, G3BP1, HNRNPA2B1, HNRNPC, IGFBP1, IGFBP2, IGFBP3, LRPPRC, METTL14, METTL16, METTL3, NSUN2, RBM15, RBM15B, RBMX, WTAP, YTHDC1, YTHDC2, YTHDF1, YTHDF2, YTHDF3, ZC3H13
